Paper: PMC11387200
Gene lists read by software from the paper's tables and supplementary files (Rummagene). Names were converted to human gene symbols, whatever the organism studied; row order is not kept.

Column: 41588_2024_1873_MOESM3_ESM.xlsx-Table4_LIANA-Unnamed_3
Genes (16): CCL14, CCL23, CXCL12, CXCL8, EREG, FGF7, GDF7, LEFTY1, LEFTY2, OSM, PDGFB, RARRES2, RSPO1, TNF, VEGFA, VEGFB

Column: 41588_2024_1873_MOESM3_ESM.xlsx-Table4_LIANA-Unnamed_4
Genes (12): ACKR1, ACVR1B, ACVR2A, ACVR2B, CCR1, CCRL2, CXCR4, FGFR2, LGR4, NRP1, TNFRSF1A, TNFRSF1B

Column: 41588_2024_1873_MOESM3_ESM.xlsx-Table5_endometriosisDEG_stromal-Supplementary_Table_5_Endometriosis_differentially_expressed_genes_reported_for_stromal_cells
Genes (13): BMPR2, DKK1, EBF1, FN1, GDAP1, GREB1, IGF1, IGF2, SYNE1, VEZT, VPS13B, WNT4, WT1

Column: 41588_2024_1873_MOESM3_ESM.xlsx-Table9_smFISH_probes-Supplementary_Table_9_List_of_smFISH_probes_used_for_smFISH_imagining
Genes (20): C7, CBR3, CD14, CDH2, CDH5, CXCL12, CXCR4, EPCAM, LGR5, MME, MUC5B, OPRK1, OSM, OSMR, PDGFB, PDGFRB, PHLDA1, SLC7A11, SOX9, SULT1E1
